Gene lists read by software from the paper's tables and supplementary files (Rummagene). Names were converted to human gene symbols, whatever the organism studied; row order is not kept.

Genes (29): TEKT3, DPCD, DNAH1, SLC26A8, ROPN1L, ATP1A4, CFAP43, DRC9, TEKT2, NME8, TPPP2, DNAI1, CFAP44, ENKUR, SMCP, CFAP69, SEPTIN12, CCDC39, SPEF2, ANXA5, CFAP206, CFAP65, TXNDC2, QRICH2, CFAP251, FSIP2, ODAD3, CFAP157, DRC7
Column: cells-12-01239.nxml--Gene
Caption: motility, 19 genes and proteins were positively correlated with sperm motility, as summarized in **Table 4**  Significant correlations between significant shared genes and proteins with sperm motilityCorrelationCoefficient (r)ATP1A4CFAP157CFAP206CFAP251CFAP43CFAP44CFAP65DNAH1DNAI1DPCDFSIP2QRICH2ROPN1LSEPTIN12SLC26A8SPEF2TEKT2TPPP2TXNDC2

Genes (19): CFAP251, QRICH2, TPPP2, DNAI1, ROPN1L, SEPTIN12, SLC26A8, CFAP43, DNAH1, CFAP44, CFAP65, ATP1A4, TXNDC2, TEKT2, SPEF2, DPCD, FSIP2, CFAP206, CFAP157
Column: cells-12-01239.nxml--Genes_Proteins

Paper: PMC10177407
